Source: Rummagene, which extracts columns of genes from supplementary tables. Genes are given as human symbols even where the study used another organism, and not in the table's order.

Genes (9): ABCA1 ABCG5 ABCG8 ACAT2 HPRT1 MTTP NPC1L1 PCSK9 SREBF2
Column: 11745_2015_4020_MOESM1_ESM.docx-0-Gene; 11745_2015_Article_4020.nxml--Gene
Caption: Supplementary material 1 (DOCX 44 kb)

Paper: PMC4445258
